Paper: PMC10559536 (part 3 of 9)
Gene lists read by software from the paper's tables and supplementary files (Rummagene). Names were converted to human gene symbols, whatever the organism studied; row order is not kept.

Column: 12864_2023_9663_MOESM2_ESM.xlsx-lps2vsUT-ensembl_gene_id
Caption: Differences were also seen in our models of tolerance. Overall, on LPS6/6 treatment 75% (3,43**2**)  Additional file 2: Table S2. Differential differential exon usage in different treatment conditions
Genes (2291): PLD3, ZNF823, SLC25A40, MS4A6A, RNF41, MPHOSPH8, ZFAND3, ERGIC3, AKT1S1, EIF1B, ARVCF, AKAP13, DUSP5, NR3C1, MS4A4A, SEC61A1, KL, CD9, GNL2, RAPGEF2, CAMK1, EIF1AD, SP140, ALDH3B1, ZNF280D, ARID5A, SOCS2, DCP1B, PRCP, ZC3H18, GLUL, JAKMIP2, MCM5, NDUFV1, VCAN, MARCHF3, WARS1, DGKH, CCS, ENC1, QTMAN, MAN2A2, ZNF563, CREB5, ATXN7, USF1, TMEM134, SYNE1, OGFR, CXCL1, TMEM80, TM9SF2, ADCY9, KARS1, EFHD2, CNIH4, PCID2, PMAIP1, SYNJ2, CHST11, PLD1, PTGIR, PTGR2, DPP9, RBBP6, AGRN, MRTFB, WDR70, GPR82, OPA3, CCSER2, NUTF2, CDK10, CYP27A1, RBM43, SLC25A19, BAG1, SF3B2, FCGR3A, ATF3, MBLAC2, HTT, SIRPB2, KIFC3, CD300LF, HDAC9, PIM3, WWP1, GABPB1, PRKAG1, RCHY1, ERBIN, CAPS2, SLC39A8, TLE1, ZBTB44, GSTZ1, PPM1K, DNAJB4, MYO9B, CALM2, ANXA1, GOLGA7, DBP, CARHSP1, FTO, SYK, EIF3G, RSRP1, TNFRSF11A, TNS1, ZNF773, NAF1, TAFAZZIN, COG8, GCH1, SAP130, ICE2, ALKBH8, DYNLRB1, GAA, CENPC, SGTB, ABTB3, SRI, BCL11A, ZBTB17, XYLT1, ATXN2, SMIM7, SRGAP2, FOS, DNMT3A, CSRP2, KDM2A, RGS14, DPM2, SUFU, IQGAP1, CRTC1, ARRDC2, CST3, VAC14, RUBCN, USP15, CEP63, IREB2, INPP5B, CASP7, KICS2, SEMA6B, ZNF714, SDHB, ST8SIA4, WTAP, CRACDL, ARHGDIB, PMM1, PDXK, GIMAP5, FAM13A, HNRNPC, RABL2A, TNFRSF10B, FGD6, SLC47A1, SETDB2, S100PBP, INPP4A, ING1, FNDC3B, ADD1, CCDC92, CKLF, SDHA, CIRSR, TRIM4, CIITA, RPL4, COXFA4, MYO1F, GTF2H1, MCM7, ITFG2, GPNMB, EPHB3, NFXL1, ADAMDEC1, TRIM5, BCL2L13, CARS2, CENPT, CARF, TOR1AIP1, IVD, VSIR, BACH1, PPARGC1B, ZNF174, GIGYF2, SLC9D1, DYRK3, ACSF2, SUGP2, PHC2, SSR2, ASRGL1, SNX6, RREB1, AVIL, GIT1, ATP6V0B, ZNG1F, GZF1, MAPKAPK3, FLCN, PALB2, TUFT1, KLHL21, AZI2, PISD, SRD5A1, ABHD5, FXYD5, NCKAP1L, UNC93B1, TTC19, GALC, GLIPR1, ZBTB43, TOB1, PEX14, ZHX3, IFI35, NPL, TEX2, TIPE1, TDRKH, TNFRSF10C, ITGB2, DYNC1H1, MSANTD3, MT2A, ELF4, DDHD1, ANXA4, SLC24A4, POLR1G, TSPAN4, IFFO1, OLFM1, SERPINB1, VASP, IL7R, SYT1, TLR6, USP12, ZNF438, RBL2, AKTIP, LACTB, CDADC1, POLR3E, RERE, NBPF9, LSP1, SLC38A6, ETNK1, TSC22D2, NEMP1, HDAC8, YBX3, ETF1, ANXA11, ATF7, CTSD, SCAMP2, LMNA, HLA-F, TBC1D9B, NOP56, R3HCC1L, GUCY1A1, DDX5, RBIS, ZNF362, RCAN1, RXRA, TMEM144, SEC24D, DNAJB6, WDR25, FAM120A, SPSB1, PCCB, USP39, KCTD20, PCYT1A, CXCL3, CPNE8, WNT5B, MX2, GALNT6, RGL1, C1RL, RNF220, IDO1, GFM1, NUP98, HMOX1, LYZ, PARN, IPO5, SIDT1, TRAK1, MPI, RAB42, KAT8, ZNF789, SAV1, CFAP298, CNGA1, PSKH1, MAML1, LYSMD2, CEP170, RPS29, ADSS1, YPEL3, SIPA1L1, RUNX1, NRF1, CD274, RHOF, TM2D3, YY1, RIGI, MED15, LIMS1, NISCH, UPP1, RNASE1, PAN2, EPSTI1, TMBIM1, UNK, SFXN3, HERC3, SP100, PDE4D, TBC1D8, COX10, OAS3, REXO2, DPYSL2, HCK, ACOT8, UTRN, GDI1, OPN3, GLS, ISCA2, EVI2A, OXSR1, RAB13, NECAP2, BAZ1A, CASP2, PARP9, ANPEP, ZC3H12A, ZNF644, KCTD5, IKZF1, SERPING1, TMTC1, CAST, ADCY7, OGFOD2, DENND4A, PADI2, GNAQ, KCTD2, TMEM41A, TRIM65, SUB1, AKR1B1, TRIM7, ITGA5, CSRP1, RNASE4, TNFSF9, C2CD2L, CASP8, RBKS, CCDC154, XAF1, CLEC7A, TMEM218, CNKSR3, PACS2, CYBA, ABTB2, TCP1, R3HDM4, WDR7, OSBPL5, LARP1B, ZNF554, ARMC5, ZNF804A, UQCC5, RFX2, C14orf93, NCOR2, ZNF18, MTMR3, SESTD1, CCDC69, PSMA2, CLEC10A, SAP30BP, LGMN, NFKB1, ATN1, FAM107B, UBE2L6, CLPX, PLK3, PIGV, APBB1IP, COX11, STAU2, HSH2D, TMEM192, FBXL5, CUL4A, FAH, RHOBTB3, NRG1, ORAI3, NDUFV2, PTGS2, NUBPL, ZMYND8, TXNRD2, MPST, ZNG1C, GPR84, TIGD2, HMG20A, CCDC112, GBP3, ERI2, PLIN2, ADORA2A, RASGRP3, MIER1, UVRAG, PPFIA1, ABCC5, CYFIP1, FMR1, SERPINH1, ARK2N, MERTK, SLCO2B1, PAK1, NAP1L4, TRAF2, ANAPC5, RNF20, CEP57L1, CSPP1, ADA, ADH5, NFKBIZ, METTL17, TLR8, NUP54, HEXD, ELMOD2, SSU72, LRRK2, SEPTIN9, CSTPP1, CDK5RAP2, TARBP2, GLT8D1, CDH23, GPHRB, FRY, POLE3, MTMR9, CREG1, SLC11A2, NELFA, GBP1, RGS16, NEFH, CENPS, PSTPIP1, MAP4K4, IL1R1, PIAS3, VEZF1, ELF2, FCHSD1, ZNF566, H2AJ, WDR27, MFSD1, ARHGAP9, KANSL1L, MRFAP1L2, VPS41, CCDC117, SURF6, P2RY6, MRPL49, HEXB, UBTF, MMP19, CREBRF, CNOT8, NADK, MARCHF1, SMYD2, GSKIP, MAN2B1, TMEM205, CAMK2G, BSDC1, TMEM86A, ZNF429, CD38, CALCOCO1, LRMDA, CDC23, ENPP2, IFI6, LIMK1, TRIP6, LGALS8, DSE, PDK1, ZDHHC6, PNKD, CEP152, PPM1A, SERPINB8, PID1, TNIP3, SSH2, HGF, GIMAP6, RNF31, ZKSCAN3, STARD3, NUMA1, MRPS24, RFTN1, UGP2, PHPT1, TXNRD1, PDE4DIP, CD81, BEST1, HMGN3, CPEB4, TDP2, CUEDC1, HMBOX1, MMD, MCTP1, JRK, FBXL14, HNMT, BIRC3, NXT2, METTL21A, BAP1, P4HB, ACAT2, RND1, FBXO33, PAXX, PARP10, ANKRD36C, NAT1, HNRNPA1, SLAMF7, KLF5, ITGB5, CCDC43, TRADD, MVP, FPGT, ERP29, SH3YL1, SLC22A5, DNAJC24, CARD19, VCP, ZFX, IL1RN, TYK2, PLSCR1, DEDD2, SLC37A2, RFWD3, KMT2A, MPHOSPH6, SEPTIN11, TPD52, CHD3, TNFRSF18, UFC1, PLEKHA4, ATAD5, VAMP8, ING3, PREX1, ADAMTS10, CORO1C, NSDHL, IDO2, SPPL2A, UBR4, APOL1, PEX11B, UNC119B, TBCEL, KCNK5, B4GALT3, ACSL4, MPRIP, PSMA1, MICU1, DEPDC5, FLT1, C1QTNF1, CTBP2, MAML2, CSNK2A2, ADM, EEPD1, METTL25B, NFKBIA, EPOR, HEY1, LYL1, ASAH1, AGPAT4, TBC1D10A, ACP5, NPTN, AP1G2, KSR1, NAV1, KLF7, MMP14, NSF, EI24, TP53INP2, GCLC, SARAF, RNF34, TNFRSF1A, FANCI, OPTN, SPHK2, EIF2A, PHLDB3, UBXN1, NEK1, MGLL, CCDC32, PARVB, PKD1, ANKZF1, DENND1B, POT1, SLC45A4, RCN3, PXMP4, PARVG, SP110, SKIC8, GK, HDAC7, ALDH9A1, KDM3A, ECPAS, CXorf38, CLIP4, UTP4, HDX, KMT5B, CEP295, TMEM107, TNRC6C, METTL9, TMEM14C, PRDM1, VPS26B, TNRC6B, CBX4, DNAJB14, BMI1, VCL, LDLRAD4, GOLGA4, SLC12A4, NRP1, DLG1, RAB5B, ERCC6L2, BIN1, FBXO9, ZNF324B, PCK2, ATG7, MNT, ZNF274, GAS2L1, RNF217, VAV1, C2CD2, SMG9, PSD3, CMPK2, ZNF205, NAMPT, IL18, NDRG1, SLC3A2, SERPINF1, MAD2L2, ABCC1, BCL2, PEAK1, NOL8, TCF12, ZFP14, TNIK, PSPC1, GGT1, DPEP2, TMEM248, STOML1, POFUT2, ENTR1, CCDC14, TMCO6, IL4R, STAT3, NAPRT, COXFA4L3, TSPAN31, KPNB1, CLINT1, NOCT, OAS2, EDEM1, IFITM3, SRPK2, FARP2, TGDS, TSPAN33, STAT5A, NCKAP5L, JAG1, KCNMA1, IFT27, UBFD1, PEX2, SRGAP3, GDI2, OLR1, EXOSC7, MARS1, ADAMTS14, BPTF, EIF4E2, RPAP1, CD46, TRNT1, HPS3, CSNK2A1, COMMD9, PDGFB, TAF8, ORC4, PIK3IP1, ZNF865, VILL, TCEANC2, NIBAN1, ACAA1, HNRNPH1, ATP9B, SAP30L, NFIC, FOXO3, KDM4A, ADAM10, ERGIC1, RCN2, TMEM63B, TUBGCP6, E2F2, ATR, CXCL2, ZNF296, ANKRD36, ATG9A, HLA-DQA1, BLOC1S6, HELZ, CABIN1, PTPN6, UBN1, CARD9, ELMO2, PHF14, LDHA, SCN1B, KLHL8, ADAR, TTLL4, PCIF1, CAPN15, TMEM258, ATP2B1, FASTKD4, ARHGAP25, DIP2A, SLC16A3, TRIP10, GBP2, IL6, APOBEC3G, PHF21A, NACA, EXOSC9, RBM6, MCOLN1, UST, JDP2, H2BC4, KLF16, RASAL3, TUBA1A, CCSAP, TOM1, APEH, MDM2, TBC1D14, UBL4A, GSN, IRGQ, ARHGAP10, DOCK2, MME, ZGPAT, PLEKHF2, AP1S2, GCNT2, NSMAF, SEC22C, VDR, HTRA2, IL23A, KTN1, TLR1, UBA6, MRPS23, DLG4, CAMKK2, ARHGAP17, PAOX, GYPC, MTHFR, MXD1, WDR91, CLASP1, RARA, CDK5RAP3, HES1, ANXA2, GAPT, ALCAM, MAP3K3, UAP1L1, CIAO2A, HAUS4, PIK3R1, EAPP, YEATS2, PUF60, PVR, CANX, LDLR, STAU1, RCOR3, RABL3, PUM1, CYTH1, DDX24, FCGR2A, HEMK1, HAUS8, TNFSF13B, PHKA2, FAM53A, SLC26A6, NPC1, CIRBP, RNASEH2C, PSMD1, USP19, YPEL4, F3, TXN, CALHM2, ARID4B, SMARCD1, APLP2, PDIK1L, HOMER1, DCTN2, METTL6, SMURF1, ABL2, WDR36, SPTLC1, RETREG1, CHD9, DTNA, MX1, HRH1, FUBP1, GGA2, ATP10D, LYRM4, ACSL1, TUBA1C, ATRN, HS3ST2, PUS1, GLRX, SPATS2L, PTTG1IP, SIPA1, ITGAX, APP, RNF24, PML, FRAT1, MPV17L2, LPCAT3, ZNF195, TLE4, TNFAIP3, C11orf24, ATF7IP2, MAMDC4, CD14, TBCD, URGCP, SNAI1, ZNF724, MACROH2A1, FUT7, TERF2, SOCS3, RASSF4, NAB1, GTPBP1, FAAP24, ERLIN2, METTL25, MAN1B1, DOK1, PPIE, SMAD4, SULT1A1, RNF213, ALDH3A2, BET1, GPBP1, TPRA1, OSBPL8, SNX5, QRICH1, MAFF, TANC2, IKBKG, SPEN, BTN2A2, KCTD15, CD44, ASXL1, USP10, E4F1, VPS13D, ZHX2, FSCN1, PLXNA1, LIN9, IRAG2, ZCWPW2, SMARCE1, TXNL1, MASTL, SYT17, DDX60, FBXO32, APAF1, PDPK1, STAT2, UXS1, ZEB2, SINHCAF, MEF2A, OSBPL1A, RPS6KB2, KXD1, FOSL1, NR1H3, TPRN, FCGRT, SIRPD, ING5, SEM1, ARHGAP5, MLKL, ZFP36L1, FANCA, ACVR2B, INTU, PHKB, FAM174B, GFPT2, CFH, UROS, PDP2, LFNG, ARID5B, SLA, COMMD3, RAP2C, ABCC3, CRIM1, APOC1, ST7, EGLN3, DAPK1, CD36, CYBC1, IQCE, NUP58, ANO6, MRM2, NRROS, RAB8B, DDX41, GRAMD1A, BOD1L1, DUSP7, PSTPIP2, MGST3, PRR7, NSRP1, SMYD4, MYL12A, COQ8A, ZBTB1, DIPK2A, RDH11, ATG2B, OLFML2B, ARPC5, CAPRIN2, GPR141, KDM6A, NUP62, RFX7, EMP1, ARAP1, HSD17B12, ZNG1B, TARS1, SESN1, BRD4, ARHGEF10L, ST18, ZNF350, LIG1, NADSYN1, ALDH2, DHX58, ZNF763, MTSS1, SEMA4A, KRABD3, DCTD, RSBN1, HMGCS1, PALLD, ATP10A, SIRAL2, SHLD1, SLC38A2, C3, TP53BP2, SELENOP, IKBKE, IFT25, RIC1, WDR37, RABEP1, TSEN2, HERC4, CELF2, TPK1, PYM1, PCMTD1, IRF5, MESD, MICAL1, TMC6, APOL3, STAT1, VPS51, PHAF1, AEBP2, RPP30, ADPRH, PIN4, NFKBID, HLA-E, MYO10, WDR74, RCSD1, WRAP53, LCP1, ZSWIM7, TBC1D31, IER3, ICAM4, ATOSB, RABGEF1, CRTC3, AMPD3, PEX1, MPPE1, TRAF1, FPGS, KLHL18, PHF11, ITGAE, CD86, PDGFRL, ADPGK, SLC20A2, CMTM7, HBEGF, ENGASE, GSE1, ZFP90, SPTAN1, GRB10, CNNM2, ZNF213, ETFB, ARHGAP26, EXOC2, TDG, PREPL, PIGG, IRAK3, L3MBTL4, PLBD1, TUBB6, FSD1L, MBNL1, AMPD2, OAZ2, ZNF740, BMAL2, CDK5, TGFBI, RNASET2, RETREG2, HEXA, ANXA5, KLHDC8B, GFOD2, LYPLAL1, CHM, CFLAR, ESRRA, PYGL, PSMA4, CEP68, EEF2KMT, MSC, GRK3, ZNF780A, HEATR5B, BMF, WDR20, RABGAP1L, KANK1, RTCB, CCDC66, SEC63, FAM217B, SIGLEC7, CD4, ARHGEF11, EHBP1L1, BLZF1, DYNC2H1, PDK4, MAP3K4, MTMR4, IVNS1ABP, MRPL52, FNDC3A, SH3GLB1, PSPH, NEK7, PGK1, MPZL1, CSDE1, STAG2, TTLL12, THAP2, SUMF2, DOCK10, PRELID1, ZNF136, BRAT1, RIN2, TNFAIP8, INTS9, RNF130, B3GNT5, RPL21, SSB, SMG8, ACBD6, SLC35A2, AP4S1, KDM2B, CPD, NAPA, NARF, ERICH1, SFPQ, STAB1, FLI1, SDF4, FBXO38, MCRS1, CMTR2, RGPD5, SH2D3C, VAPA, DUS2, NDUFS8, AP2M1, PIGF, KCNE3, RASL11A, SLC1A3, ZNF688, SLC46A1, UEVLD, FAAH, HERC5, SLC36A1, MEF2D, SRGAP2B, PPHLN1, SCYL3, TMEM52B, SPATA13, HIRA, FMNL3, VPS53, TPGS2, TNPO1, CDK14, CDPF1, NASP, DAB2, SLC11A1, NDUFA9, ACSS2, RAPGEF1, DCLRE1C, ZNF346, TRIM22, MAP3K20, RASGEF1B, LRIG2, PDLIM5, YWHAH, WDPCP, TAMALIN, TCF4, MTCL2, RGS2, POLR1D, HK3, CD48, LRRFIP1, INPPL1, ZNF524, EFNB1, ARHGAP4, MOV10, ANKFY1, TCF3, PIK3CG, SLC2A9, RBM4B, PFKFB3, CUX1, TRAFD1, KAT14, MTMR6, FCMR, CHI3L1, TOLLIP, ADA2, TMEM222, GNS, TMEM250, TOGARAM1, KDM5A, ANKRD33B, DDX27, USP3, RLIM, TULP3, TMEM14B, RPL37A, WASHC2C, WIPI2, SH3BP1, UBE2J2, YLPM1, ARHGEF2, GDE1, AHRR, DCUN1D3, ETV3, TTC38, TSPAN32, CDC42EP1, BTBD19, SP140L, CARD16, PAPLN, PHF20, QSER1, APBB2, PIK3AP1, TBC1D22A, HPCAL1, SF3B6, ADAP2, BARD1, DDX23, PDE6D, IFRD2, ATG16L2, BAZ2A, TPST1, ERRFI1, TSC22D1, PIP4P2, FGD4, RO60, SNAI3, USP24, AURKA, CD40, SMPD4, CCDC88C, LITAF, CXCR4, AGPAT3, NCOA4, SHMT1, ARL5A, CD52, PRXL2C, RNF135, PPP4R3B, TMEM214, MKKS, ZNF862, SMG7, MORF4L1, COA1, ANKRD13D, ELK4, FHIP2B, TNFRSF1B, JAML, SEMA4D, SORBS3, DHRS1, TMEM63A, ETV5, DNAJC9, EPC2, SCP2, RFT1, FN1, LZTS2, CCDC186, RIPOR1, KLHDC2, VIM, ALG13, GSDME, PCTP, DYNLT1, NR4A3, ARF4, ATP2C1, FBXO3, VDAC3, PIK3R3, ZNF790, NANS, ANKRD54, IL15, LHFPL2, CAPN2, TNFAIP2, TAOK3, ERF, ISG20, TMEM150A, ZFAND2B, ZMIZ2, SPICE1, BPGM, ANKRD44, ITGAL, CSF3R, SRSF4, PGD, CERT1, RAP1B, PNPT1, ZNF658, ARRB2, SPECC1, N4BP2L2, SH3GLB2, EIF3D, SNAPC2, EFCAB14, BRD9, MECP2, RAD52, ZNF44, DMWD, NAGK, GFER, DENND1A, BOLA1, TMPO, MTA1, SLC25A29, ADTRP, ADORA3, ZBP1, CMTR1, SMIM29, ARHGAP15, GUSB, E2F7, DMAC2L, ZFYVE28, LIPT1, PHETA1, SCLY, MTCH1, SPATA7, MRTFA, MTIF2, KDM6B, VPS8, GSDMD, COLQ, TTC13, SPIDR, PPM1M, CCDC18, NUAK2, CANT1, SLC35E3, NAA80, ZBTB38, FBXO25, PDHB, TMC8, PREP, SLC1A4, TMEM87A, FSTL3, RABGGTA, TNIP1, SLC12A9, PSMA6, TM6SF1, VEZT, RMP64, USP6NL, ZNF600, GGA1, ZNF277, MGAT1, PHACTR4, ADARB1, EPM2AIP1, SRGAP1, LAP3, OSGEP, AP3S2, SLC39A11, TOR1AIP2, STK38L, RNF123, TPCN1, TNFSF13, LYST, FAM20A, FCSK, NLRX1, PTPRJ, MBP, PDXDC1, COTL1, CORO1A, BST2, FNBP1, SPAG9, FCGR2B, RBM8A, HHEX, BLTP2, ZNF697, WASHC4, SERPINA1, ADGRE5, CLDND1, SGMS1, SCARB1, GCA, CASP4, ATXN7L1, SCAF11, ATM, HRH2, PARP14, SIGIRR, NUB1, NEURL3, PLCB2, LPCAT2, SLFN12, PEA15, GPATCH2L, CPM, CD163, IFITM10, CDK16, RNF38, DNMT1, ZNF43, ABR, MKNK1, LCMT1, AKAP1, TNFSF15, EIF5, MAK16, LYSMD4, HYAL2, TMOD3, PEX5, L3HYPDH, ANKMY1, HMGB2, TAF5L, NATD1, NUP214, TMEM201, KLHDC1, MANBAL, SH3TC1, GPAT4, CASP10, OGA, WDR33, MBTPS1, PFKFB2, HACE1, ERMAP, ALPK1, ARSB, KIN, INSIG1, UBXN11, THAP10, TMEM62, SHROOM3, PABPC1, TPM1, RETREG3, EPHB2, ARMC2, RPS19BP1, ZNF512B, AMDHD2, SKI, TEX264, MEFV, ARNT2, COQ6, LNX2, ASB13, DRC10, ANKS3, DTWD1, ARRDC1, PSMA7, DDIT3, AQP9, LIMK2, RPS24, ZNF785, MYOF, RAB11FIP4, SLC7A5, SREBF2, LPCAT4, ENOSF1, CDK12, USP48, CAT, LMBR1L, UBE2T, MPV17, BBS2, SLC49A3, EPC1, THOC2, SQOR, HMGN4, CAPG, RSAD2, NR4A1, USP51, GPSM2, ANXA7, PPM1F, PFKFB4, SLC29A1, ZFP64, CAPZA2, SMC3, RPUSD3, ATMIN, ZFYVE26, CYP4V2, MAEA, MTFMT, TANK, TKT, PRCC, RPUSD4, CMIP, VAMP1, CCRL2, SAMTOR, GALNT11, DROSHA, MAP3K8, SLC17A9, TNIP2, KIAA0930, NMNAT3, BORA, ASB7, ULK2, MPHOSPH10, TSFM, TRPM4, PRMT2, NRP2, UQCRQ, C12orf76, DAGLB, MICOS10, DHRS7, ZNF555, IFT74, ENO1, EXOSC4, TSLIG3C, TMED9, SIRT2, IFITM2, EIF2AK1, TAF1B, MRPL2, ZNF496, ANKRD10, RIMKLB, LRPAP1, RIC8A, MBD3, ERLIN1, FBXL15, ZNF500, BCL2L1, LIN52, REX1BD, PDE4B, TGIF1, IMPA2, CYLD, PRDM15, SLC7A7, STX10, PLA2G15, SENP7, RCN1, MR1, ST3GAL1, PRPSAP1, CMC1, ZCCHC24, RBM25, GRK2, HILPDA, LARS2, MDH1, NOL4L, ZNF397, IDH1, HAMP, HOOK2, SIGLEC1, PIGS, DIABLO, NCOA6, ASCC3, GPI, CBX3, GADD45B, WDFY2, LIMA1, SGSM2, HARS2, RELA, SHF, CNOT1, DICER1, SERPINB2, ZC3HAV1, TIMP2, STAT4, CHMP3, PPA1, MZT2A, NEK6, GDPD1, ZNF627, MFSD8, NLRC4, SLC9A1, DEF8, AP5M1, TUBGCP4, ST6GALNAC3, CREM, RNF44, SYNPO2, CMC2, ASAP1, CTSC, DHRS9, SF3B3, MAPK8IP3, DNAJC10, CPSF4, PPCS, BCL6, TENT2, SHISA5, PCNX2, NEDD4L, ADGRE1, ADAM28, TPM4, VPS13C, IRF3, POLG, PARP16, CCNA1, KLHL7, DGLUCY, OAS1, LRRFIP2, IRF1, DZIP1L, NCR3LG1, LGALS3, PTCD2, ATP8B4, ZFAND4, ACP3, DALRD3, PTGR3, CHKA, BNIP3, NSD1, FOXP1, CCL20, DNAJB2, SLC46A2, FAR2, SCRN2, RAD51B, TMEM120B, CLMN, DCAF11, PLGRKT, KCTD6, DUSP18, IFIH1, CREB3L2, RASSF5, ATP5PD, LGALS9, SIK3, EPB41L3, BAIAP2, ITM2B, TSC22D3, PUM2, RECQL5, HERC6, LNPEP, DBI, DAG1, PPP1R21, GEMIN7, NDUFC1, TBL2, TM7SF3, VSIG4, LRP1, CASP5, TMEM219, UHRF2, NIF3L1, LUC7L2, HSD17B11, TIMP1, GPATCH2, IMPACT, FUCA2, DDRGK1, RGS3, MYO1B, RPS6KA1, NLRC5, UPB1, ZNF398, MIEF2, CA13, NSUN6, SEMA3C, NIBAN2, CPAMD8, STK24, SLC8A3, ARSG, RPAIN, MS4A7, ITGA1, HERPUD1, OXA1L, ZBTB4, CEP250, PAPOLG, AFMID, FOXN2, CARM1, UBE2E2, LRP10, THYN1, MLST8, HSD17B4, CTNNBL1, ARAP2, ENO2, BCAT1, STX17, CMTM4, CBX6, FRYL, PHACTR1, CAPZB, ZNF331, AVPI1, CHFR, L3MBTL1, RIN1, ZNF576, IFI16, DCUN1D2, RGS12, C9orf72, IFITM1, ZP3, NT5C3A, THOC1, PEX13, ANKRD17, SAPCD2, RENBP, GIMAP2, CAND1, GPCPD1, JAK1, APOO, RHOT1, NUMB, EEF1A1, SORL1, FURIN, OASL, NPHP3, SMARCA2, MGAT4A, PPP1R3E, ARHGAP22, ZC3H7A, DISC1, NSFL1C, CCDC7, TTC9C, NARS1, MED13, SPRED2, AP4B1, DYNC2I1, DOK2, ZFP69, SHPK, CNP, TRAF3IP2, RPS27L, ZNF652, MTRFR, TRIM14, SFSWAP, MXD4, TMEM165, CSTF1, IFI44L, MYO15B, SCIN, DCBLD1, TMEM69, ARL8B, SDC2, CHI3L2, ATXN1, TBXAS1, SVIL, POGLUT1, BAZ2B, SCYL1, ENG, NFATC1, EXOC5, ALOX5, EHD1, ST3GAL6, OPRL1, CNDP2, PRDM2, PDE7A, NCOA7, KPNA5, MRPS27, VIPAS39, GNG2, SETDB1, METTL3, KLHL24, MAPKAP1, TSPAN3, ELOVL3, LTA4H, MYO18A, USB1, ECT2, CLIP1, SPHK1, C1QB, ARHGAP24, SFT2D2, ZRANB2, SGK1, PLCD1, XNDC1N, COASY, CLK3, PCBD2, DENND2D, P4HTM, ABI1, MFAP3, WDR90, EIF4E, PELI1, KYNU, NMI, ATP11A, TNFSF8, IL1RAP, NT5DC2, BCAS3, FLVCR2, COX17, EIF2AK2, N4BP2L1, LGALS3BP, TFRC, ZNF689, IL1B, PIK3R5, MALT1, MAP2K3, TRAPPC9, BLVRB, FTH1, HLX, NLRP12, CCNE2, ADGRE2, ZNF687, SLC25A26, NCOR1, KIAA0586, PARPBP, KMT2E, CTSA, PSME2, NCBP3, SNRPA, NOD2, SMYD3, PTOV1, RCBTB2, RALB, CACYBP, STON2, KIF13A, INTS8, DOK3, VKORC1, SSBP2, NCF1, SAR1A, TTC7A, AFF1, NECTIN2, RPS6KC1, PTPN2, ECI1, TRMT11, STK26, APBB3, MACF1, MORF4L2, RBMX, ZSCAN5A, UVSSA, PATL1, DNM1L, ACCS, MIDEAS, AKAP9, PDS5B, CBX8, BRAF, SLC39A13, MYCL, ZXDC, ZNF451, CTIF, ARFGAP1, PLPP3, MAX, TRAPPC2L, LBX2, SNX10, CCNDBP1, NPRL2, EREG, PAQR8, SLC27A1, PLAUR, CSNK1G3, SWAP70, POLR1E, RBM4, SHFL, SLC39A9, TXN2, CORO1B, ETS2, POLI, DDX60L, FBN2, RC3H2, KEAP1, ATP6AP2, HS3ST1, ADAMTSL4, ZCCHC7, RSRC2, ZNF33A, SLC16A6, KATNBL1, MEF2C, KLHL17, NUDT4, KIF1B, JAK3, ARHGAP12, NXPE3, RBM5, IFNGR2, BAALC, ZNF577, HDAC1, ULK3, LILRB2, CENPP, FEZ1, LIPT2, CNPPD1, LRRC28, PER3, LOXL3, GLMP, SMARCD2, CIAO3, GRAMD4, IRF8, MLXIP, KRI1, XRN1, PTPA, PHF19, DMXL1, MTNAP1, SAMD4A, KCNAB2, SLC25A14, AGBL5, TMEM176B, MVB12B, MFSD2A, DTNBP1, ZNF516, RGS10, INPP5D, EZH2, ANKRD28, CLIC4, SLC1A5, INKA2, LIPA, ABRAXAS1, CRYZL1, RALGDS, TMEM68, IRF2, S100A4, CHTF18, DENND5A, RPN1, CD82, SOS1, CXCL8, ABHD12, EIF2AK4, FGD2, FAM78A, DUSP2, MIA3, CLEC2B, RMDN1, WDTC1, BCAR3, ZNFX1, AIDA, TNFSF10, LRRC27, PRAM1, LMBR1, ZUP1, ZBTB21, SLFN5, RRBP1, NFKB2, NBN, RAB3GAP1, GALT, PPIP5K2, SMAP1, CCDC59, SRP54, KDM3B, CYB5A, BBIP1, NAA16, FFAR4, CD2AP, C1orf162, MDFIC, ATP2A2, UBAC2, ZNF706, MYO1G, CNTLN, PTK2B, SBNO2, BANP, ZC3H13, CAMSAP1, TBC1D5, SLU7, MIER2, BRD3, ZC3H12C, SMARCA4, USP33, UAP1, TAX1BP1, PARP12, ZNF420, LSS, LSM10, SLBP, IL2RG, CTTNBP2, GPR132, ITPR2, UBE2E1, RIN3, STT3A, PTPN12, GPX3, ZNF442, SPINT2, PDCD6, NFATC3, HELZ2, CYTH4, CKB
